Paper: PMC4836986
Gene lists read by software from the paper's tables and supplementary files (Rummagene). Names were converted to human gene symbols, whatever the organism studied; row order is not kept.

Column: NIHMS754394-supplement-2.pdf-0-Probe
Caption: **Supplementary Table 2**
Genes (14): FFAR2 HDAC4 F11R KAT5 HDAC1 SLC5A8 HDAC7 HDAC10 BAX HDAC9 BAK1 EP300 GAPDH BCL2L10
